Paper: PMC7591522
Gene lists read by software from the paper's tables and supplementary files (Rummagene). Names were converted to human gene symbols, whatever the organism studied; row order is not kept.

Column: 41467_2020_19175_MOESM10_ESM.xlsx-Supplementary_Data_7-Unnamed_13
Caption: mutations (with VAF > 5%) divided by the WES panel size (Supplementary Data 1, 3–**7**)  Supplementary Data 7
Genes (15): BMP5, COL4A1, CTRC, GPX4, HUWE1, LRP2, MIB1, NEB, PHIP, SHH, SYTL5, TBCE, TMC8, UGT1A6, WDR45

Column: 41467_2020_19175_MOESM10_ESM.xlsx-Supplementary_Data_7-Unnamed_14
Caption: mutations (with VAF > 5%) divided by the WES panel size (Supplementary Data 1, 3–**7**)  Supplementary Data 7
Genes (14): BMP5, COL4A1, CTRC, GPX4, HUWE1, LRP2, MIB1, NEB, PHIP, SHH, SYTL5, TMC8, UGT1A6, WDR45

Column: 41467_2020_19175_MOESM9_ESM.xlsx-Supplementary_Data_6-Unnamed_11
Caption: Supplementary Data 6
Genes (108): ABCB10, ABL1, ACSL1, AHCTF1, ALG1, ANGPTL4, APOBR, ARID1B, ARL3, ARMCX1, ATAD2, ATXN7L1, BCAP31, BRI3BP, C9orf50, CADM1, CARS2, CCDC30, CDC50A, CDKN2B, CDV3, CHD1, CNKSR1, CNKSR2, CTSA, DCLK1, DNHD1, DYNC1H1, E2F1, EAF2, ERCC3, ERP27, EXOSC10, EYS, FADS1, FGF3, FOXN3, FOXP2, FRMPD3, GABPA, GATA6, GCLC, GEMIN4, GIGYF2, GJA4, GLCCI1, HCRT, HGFAC, HK3, HSPB3, HSPG2, HTT, IGSF9, IL17RC, KCNH5, KCTD21, KMT2A, KPNA3, LHFPL3, MYC, NADK, NCR2, NECTIN1, NOL4L, NOM1, NRG2, PAXIP1, PCLO, PKD2, PLCD3, PLEKHA4, PLXNA4, POU3F2, PRDM6, PRKCD, PRRC2C, PRX, PSD2, PTCH1, PTPN14, RGP1, RNF149, RRAGD, RUNX3, SCARF2, SLC4A2, SLCO3A1, SPATA31F1, SPDEF, SPNS1, SSBP2, TBC1D23, TBX20, TGOLN2, TMEM145, TMEM158, TMEM254, TNFAIP3, TP53, TSLIG3C, TSPAN33, TSPYL2, TUFT1, UNC5A, WDR45, WDR83OS, ZIC2, ZNF638

Column: 41467_2020_19175_MOESM9_ESM.xlsx-Supplementary_Data_6-Unnamed_12
Caption: Supplementary Data 6
Genes (109): ABCB10, ABL1, ACSL1, AHCTF1, ALG1, ANGPTL4, APOBR, ARID1B, ARL3, ARMCX1, ATAD2, ATXN7L1, BCAP31, BRI3BP, C9orf50, CADM1, CARS2, CCDC30, CDC50A, CDKN2B, CDV3, CHD1, CNKSR1, CNKSR2, CTSA, DCLK1, DNHD1, DYNC1H1, E2F1, EAF2, ERCC3, ERP27, EXOSC10, EYS, FADS1, FGF3, FOXN3, FOXP2, FRMPD3, GABPA, GATA6, GCLC, GEMIN4, GIGYF2, GJA4, GLCCI1, HCRT, HGFAC, HK3, HSPB3, HSPG2, HTT, IGSF9, IL17RC, KCNH5, KCTD21, KMT2A, KPNA3, LHFPL3, MYC, NADK, NCR2, NECTIN1, NOL4L, NOM1, NRG2, PALS2, PAXIP1, PCLO, PKD2, PLCD3, PLEKHA4, PLXNA4, POU3F2, PRDM6, PRKCD, PRRC2C, PRX, PSD2, PTCH1, PTPN14, RGP1, RNF149, RRAGD, RUNX3, SCARF2, SLC4A2, SLCO3A1, SPATA31F1, SPDEF, SPNS1, SSBP2, TBC1D23, TBX20, TGOLN2, TMEM145, TMEM158, TMEM254, TNFAIP3, TP53, TSLIG3C, TSPAN33, TSPYL2, TUFT1, UNC5A, WDR45, WDR83OS, ZIC2, ZNF638

Column: 41467_2020_19175_MOESM6_ESM.xlsx-Supplementary_Data_3-Unnamed_8
Caption: mutations (with VAF > 5%) divided by the WES panel size (Supplementary Data 1, **3**)  Supplementary Data 3
Genes (216): ABCB10, ACSL1, ADORA2A, AHCTF1, ALG1, AMBRA1, ANGPTL4, ANKK1, ANKRD24, ANO9, ARMCX1, ATAD2, ATXN7L1, B3GNT2, BAG1, BCAP31, BCOR, BPIFC, BPTF, C9orf50, CADM1, CARS2, CBARP, CCDC13, CDKN2B, CFAP54, CHD1, CHD7, CLEC4F, CNKSR1, COBL, COL13A1, COL4A2, COL6A1, COPZ2, CSK, CSRNP1, CTNNB1, CUL7, CYP2F1, DCLK1, DMAC1, DMRTB1, DNAH1, DNAH17, DNAH6, DNAH7, DUS3L, DYNC1H1, E2F1, E2F4, EAF2, EDAR, EDEM3, EI24, EIF4G1, ELANE, ERP27, EVC, EXOSC10, FADS1, FAM50A, FANCE, FMO5, FOXF2, FRMPD3, GABPA, GATA6, GCNT2, GEMIN4, GJA4, GLRB, GMIP, GNB5, GPR174, HAUS3, HCN1, HDHD5, HFE, HK3, HKDC1, HSPB3, HSPG2, IAPP, IFT80, IGSF9, IMP4, JCAD, KCNH1, KCNH5, KCTD21, KIF26B, KMT2D, KRT28, KRT77, L1TD1, LHFPL1, LILRA2, LRP1, LRRC4B, LTBP3, MALRD1, MAP3K9, MAP7D2, ME1, MIB2, MPEG1, MUC16, MUC20, MUC5B, MYO1A, MYOM3, NBPF1, NCAM2, NCR2, NFIA, NOM1, NOS1, NSMCE1, OBSCN, OR4D6, OR6C2, OR8H2, PATE1, PCDHA5, PCDHGA4, PCDHGC5, PCLO, PITX2, PLCD3, PLCG2, PLEKHA4, PLEKHA7, PLIN4, PLXNA4, POU3F2, PPP3CA, PRDM6, PRKAR1B, PRRC2C, PTCH1, PTEN, PTPN14, PUS7, PZP, RASGRF1, RBM15, RBM5, RHOBTB2, RIOK2, RNF149, RPL26, SACS, SAGE1, SCN1B, SLC25A23, SLC26A8, SLC43A3, SLC45A2, SLC4A2, SLC71A1, SMARCA2, SMC4, SNAP91, SNTB1, SOX5, SP110, SPDEF, SPEF2, SPNS1, SRCAP, SRRM2, SSBP2, SYNPO2L, SYT15, TAS2R30, TBC1D23, TCF4, TENT5D, TFE3, TGOLN2, THAP11, TIAM2, TMEM145, TMEM254, TMEM54, TMEM8B, TNFAIP3, TNRC18, TP53, TRABD2B, TRIM33, TRIM72, TRRAP, TSLIG3C, TSPAN33, TUFT1, TYK2, UNC5A, VDR, VSIR, WDR45, WDR83OS, WIPF3, XPO1, XRCC5, YEATS2, YY1AP1, ZFAT, ZFHX3, ZNF423, ZNF483, ZNF526, ZNF638, ZNF705G, ZNF714

Column: 41467_2020_19175_MOESM6_ESM.xlsx-Supplementary_Data_3-Unnamed_9
Caption: mutations (with VAF > 5%) divided by the WES panel size (Supplementary Data 1, **3**)  Supplementary Data 3
Genes (218): ABCB10, ACSL1, ADORA2A, AHCTF1, ALG1, AMBRA1, ANGPTL4, ANKK1, ANKRD24, ANO9, ARMCX1, ATAD2, ATXN7L1, B3GNT2, BAG1, BCAP31, BCOR, BPIFC, BPTF, C9orf50, CADM1, CARS2, CBARP, CCDC13, CDKN2B, CFAP54, CHD1, CHD7, CLEC4F, CNKSR1, COBL, COL13A1, COL4A2, COL6A1, COPZ2, CSK, CSRNP1, CTNNB1, CUL7, CYP2F1, DCLK1, DMAC1, DMRTB1, DNAH1, DNAH17, DNAH6, DNAH7, DUS3L, DYNC1H1, E2F1, E2F4, EAF2, EDAR, EDEM3, EI24, EIF4G1, ELANE, ERP27, EVC, EXOSC10, FADS1, FAM50A, FANCE, FMO5, FOXF2, FRMPD3, GABPA, GATA6, GCNT2, GEMIN4, GJA4, GLRB, GMIP, GNB5, GPR174, HAUS3, HCN1, HDHD5, HFE, HK3, HKDC1, HSPB3, HSPG2, IAPP, IFT80, IGSF9, IMP4, JCAD, KCNH1, KCNH5, KCTD21, KIF26B, KMT2D, KRT28, KRT77, L1TD1, LHFPL1, LILRA2, LRP1, LRRC4B, LTBP3, MALRD1, MAP3K9, MAP7D2, ME1, MIB2, MPEG1, MUC16, MUC20, MUC5B, MYO1A, MYOM3, NBPF1, NCAM2, NCR2, NFIA, NOM1, NOS1, NPIPB2, NSMCE1, OBSCN, OR4D6, OR6C2, OR8H2, PALS2, PATE1, PCDHA5, PCDHGA4, PCDHGC5, PCLO, PITX2, PLCD3, PLCG2, PLEKHA4, PLEKHA7, PLIN4, PLXNA4, POU3F2, PPP3CA, PRDM6, PRKAR1B, PRRC2C, PTCH1, PTEN, PTPN14, PUS7, PZP, RASGRF1, RBM15, RBM5, RHOBTB2, RIOK2, RNF149, RPL26, SACS, SAGE1, SCN1B, SLC25A23, SLC26A8, SLC43A3, SLC45A2, SLC4A2, SLC71A1, SMARCA2, SMC4, SNAP91, SNTB1, SOX5, SP110, SPDEF, SPEF2, SPNS1, SRCAP, SRRM2, SSBP2, SYNPO2L, SYT15, TAS2R30, TBC1D23, TCF4, TENT5D, TFE3, TGOLN2, THAP11, TIAM2, TMEM145, TMEM254, TMEM54, TMEM8B, TNFAIP3, TNRC18, TP53, TRABD2B, TRIM33, TRIM72, TRRAP, TSLIG3C, TSPAN33, TUFT1, TYK2, UNC5A, VDR, VSIR, WDR45, WDR83OS, WIPF3, XPO1, XRCC5, YEATS2, YY1AP1, ZFAT, ZFHX3, ZNF423, ZNF483, ZNF526, ZNF638, ZNF705G, ZNF714

Column: 41467_2020_19175_MOESM8_ESM.xlsx-Supplementary_Data_5-Unnamed_13; 41467_2020_19175_MOESM8_ESM.xlsx-Supplementary_Data_5-Unnamed_14
Caption: Supplementary Data 5
Genes (5): GJC3, PRX, SRCAP, YARS1, ZFHX3

Column: 41467_2020_19175_MOESM7_ESM.xlsx-Supplementary_Data_4-Unnamed_13; 41467_2020_19175_MOESM7_ESM.xlsx-Supplementary_Data_4-Unnamed_14
Caption: Supplementary Data 4
Genes (21): ACTA2, ADD1, ADORA2A, CCT5, DNAH6, GCNT2, GRM6, HCN1, HPD, MBL2, MXRA5, MYH6, MYH7B, NRXN2, OBSCN, POLA1, RELN, RPL26, TCF4, ZFAT, ZNF423
